Source: Rummagene, which extracts columns of genes from supplementary tables. Genes are given as human symbols even where the study used another organism, and not in the table's order.

Genes (5): C2, C3, C4A, C5, C6
Column: peerj-09-11136-s004.xlsx-all_diff-Unnamed_15
Caption: 3 h vs. 0 h, and 6 h vs. 0 h (Fig. 4 and **Table S2**)  DEGs identified under drought stress  Click here for additional data file

Paper: PMC8019315
